Paper: PMC9535416
Source: Rummagene, which extracts columns of genes from supplementary tables. Genes are given as human symbols even where the study used another organism, and not in the table's order.

Column: main.nxml--Unnamed_0
Genes (8): ADIPOQ CIDEA FASN PLIN1 PPARGC1A PRDM16 SLC2A4 UCP1
